Paper: PMC4963821
Source: Rummagene, which extracts columns of genes from supplementary tables. Genes are given as human symbols even where the study used another organism, and not in the table's order.

Column: v1.xml-Table_3-Coordinately_Expressed_Genes_RefSeqs
Genes (5): CDC50A, CNOT2, MEX3C, PAPOLG, UBR1
